Gene lists read by software from the paper's tables and supplementary files (Rummagene). Names were converted to human gene symbols, whatever the organism studied; row order is not kept.

Genes (6): GFOD2, ATP1B2, GART, PGM3, E2F2, GDF15
Column: Table2.docx-0-Target_Gene

Paper: PMC12549261
